Paper: PMC12259680
Gene lists read by software from the paper's tables and supplementary files (Rummagene). Names were converted to human gene symbols, whatever the organism studied; row order is not kept.

Column: fphar-16-1560585.nxml-TABLE_2-Formula
Genes (6): ATP5PF, F2, F3, F5, F7, F8
